Gene lists read by software from the paper's tables and supplementary files (Rummagene). Names were converted to human gene symbols, whatever the organism studied; row order is not kept.

Genes (14): CCR4, CD27, CD4, CD8A, CTLA4, CXCR3, ENTPD1, FOXP3, ICOS, IKZF2, NT5E, SELL, TIGIT, TNFRSF18
Column: DataSheet_1.docx-1-Marker
Caption: (GMP) compliant protocol, we had to adapt some procedures and reagents as described in **Supplementary Table 1**  Click here for additional data file

Paper: PMC9148974
